Paper: PMC11999641
Source: Rummagene, which extracts columns of genes from supplementary tables. Genes are given as human symbols even where the study used another organism, and not in the table's order.

Column: main.nxml-Table_9-rs_IDs
Genes (9): CEBPG, ZNF687, AHDC1, ZNF221, POLR2A, CEBPA, TFAP2B, ZBTB20, NR2F2
